Source: Rummagene, which extracts columns of genes from supplementary tables. Genes are given as human symbols even where the study used another organism, and not in the table's order.

Genes (8): C2 C4A C12orf57 C6 C5 C3 C7 C9
Column: fmicb-13-933398.nxml--Strain_ID
Caption: a range of 0.3–4.2 μg chlorophyll a g fresh weight biomass–1. As reported in **Table 3**  Carotenoids contents recorded for “Stiffe” caves’ cyanobacteria and Synechocystis cf. salina, grown in BG110 and BG11 modified for starvationC1C2C3C4C5C6C7C8C9C10C11CCALA192LSD

Genes (9): C9 C6 C5 C2 DNASE1L3 C3 C4A C12orf57 C7
Column: fmicb-13-933398.nxml--Unnamed_0

Paper: PMC9366245
